Paper: PMC12269975 (part 1 of 9)
Source: Rummagene, which extracts columns of genes from supplementary tables. Genes are given as human symbols even where the study used another organism, and not in the table's order.

Column: mmc1.pdf-0-Unnamed_0
Genes (7): ABCA8 ACADS ACSL1 ACSM3 ACSM5 ADH4 AKR1D1

Column: mmc1.pdf-1-ALDH1L1
Genes (20): ALDH6A1 APOC4 APOF C6 C7 C8A CAT CETP CFHR3 CLEC1B COLEC11 CPEB3 CPS1 CTH CXCL12 CYP1A2 CYP26A1 CYP2C9 CYP2E1 CYP39A1

Column: mmc1.pdf-1-CSRNP1
Genes (20): CXCL2 ECM1 EGR1 FAM13A FGB FGG FOS FOSB GABARAPL1 GADD45B GPC3 LAPTM4B MCM3 MCM6 MDK MT1E MT1G NNMT NUSAP1 PEG10

Column: mmc1.pdf-2-CYP3A4
Genes (30): CYP4A11 CYP4F2 CYP8B1 DBH DCN DCXR DNASE1L3 EPHX2 FBP1 FCN3 FETUB FMO3 FTCD FXYD1 GBA3 GCDH GHR GLS2 GLYAT GLYATL1 HAMP HAO1 HAO2 HGFAC HOGA1 HPD HPR HPX INMT KBTBD11

Column: mmc1.pdf-2-PRC1
Genes (9): SF3B4 SKAP1 SPINK1 SPP1 STEAP3 TDO2 TOP2A UBD UBE2C

Column: mmc1.pdf-11-Unnamed_0
Genes (26): KMO LCAT LECT2 LEPR NAT2 NDRG2 PAMR1 PANK1 PCK1 PDK4 PLG PON3 RCAN1 RCL1 RDH16 RDH5 RNASE4 SLC22A1 SLC27A5 SLC38A4 SLCO1B3 SOCS2 SPP2 SRD5A2 UGT2B10 VIPR1

Column: mmc1.pdf-54-Unnamed_0
Genes (7): CCL20 GABARAPL1 GADD45B MT1G MT1M S100P ZFP36

Column: mmc1.pdf-55-Unnamed_0
Genes (11): ANLN ASPM AURKA BIRC5 BUB1 BUB1B CCNA2 CCNB1 CCNB2 CCNE2 CDC20

Column: mmc1.pdf-56-CDC25C
Genes (21): CDC6 CDCA3 CDCA5 CDCA8 CDHR2 CDK1 CENPE CENPF CENPK CENPW CEP55 CHEK1 CKAP2L DEPDC1 DEPDC1B DLGAP5 DTL E2F7 E2F8 ECT2 ENAH

Column: mmc1.pdf-56-AVPR1A
Genes (20): BCAT1 BCO2 BDH2 C1R C1RL C4orf46 C7 C9 CAP2 CCL19 CD109 CD200 CD5L CDKN2B CDKN3 CETP CFHR3 CFP CLEC1B CLEC4G

Column: mmc1.pdf-57-FAM83D
Genes (32): FANCD2 GPC3 GTSE1 HMMR KIF11 KIF14 KIF15 KIF18B KIF20A KIF23 KIF2C KIF4A KPNA2 MAD2L1 MCM10 MELK MKI67 NCAPG NCAPH NDC80 NEK2 NUF2 NUSAP1 PBK PLAC8 PRC1 PTTG1 RACGAP1 RAD51 RAD51AP1 RRM2 SKA1

Column: mmc1.pdf-57-CLEC4M
Genes (30): COLEC10 CRHBP CXCL14 CYP1A2 CYP2B6 CYP2C8 CYP2C9 CYP3A4 CYP4A11 CYP4V2 DEPDC7 DHODH DIAPH3 DIRAS3 DLG5 DNAJC12 DNAJC6 DNASE1L3 EBF1 EDIL3 ENO3 ESR1 FAXDC2 FBP1 FCGR2B FCN2 FCN3 FGA FLT1 FOSB

Column: mmc1.pdf-58-SPDL1
Genes (13): IGF1 KLF9 RND3 SPP1 STIL TCF19 TOP2A TPX2 TRIP13 TTK UBE2C UBE2T WDHD1

Column: mmc1.pdf-58-FREM2
Genes (28): GCDH GPM6A HAMP HBB HDAC11 HHIP IDO2 IGF1 IGF2BP3 IGFBP3 IL18R1 IL1RAP ITLN1 KANK4 KCND3 KLF9 LIFR LPA LPL MARCO MGMT MME MT1F MT1G MT1H MT1M MT1X MT2A

Column: mmc1.pdf-59-MUC6
Genes (26): ARK2C NGFR OIT3 PHYHD1 PITPNM3 PLCB1 PLIN1 PLXNC1 PODXL PRR11 PTH1R RCL1 RND3 ROBO1 SCARA5 SDS SGO2 SIGLEC11 SKAP1 SLC38A4 SMC4 SMIM24 SOCS2 ST3GAL6 STAB2 STEAP3

Column: mmc1.pdf-59-Unnamed_1
Genes (30): ARK2C MUC6 NAT2 NGFR NPY1R OIT3 PARPBP PHYHD1 PI15 PITPNM3 PLCB1 PLIN1 PLXNC1 PODXL PRR11 PTH1R RBM24 RCL1 RND3 ROBO1 SCARA5 SDS SGO2 SIGLEC11 SKAP1 SLC38A4 SMC4 SMIM24 SOCS2 SPP2

Column: mmc1.pdf-105-STEAP4
Genes (11): ESR1 TAT TDO2 TIMD4 TKT TMEM100 TP53I3 TRIM16 TTC36 VIPR1 ZFP36

Column: mmc1.pdf-114-Unnamed_0
Genes (34): HSD17B13 HSD17B2 ID1 ID2 IFITM1 IGF2BP3 IGFALS IGFBP3 IL7R INMT KBTBD11 KIF20A KLRB1 LAMC3 LEAP2 LHX2 LILRB5 LPA LY6E LYVE1 MARCO MASP2 MBL2 MCM2 MDK MELK MFAP4 MS4A6A MT1A MT1E MT1F MT1G MT1H MT1M

Column: mmc1.pdf-173-Unnamed_0
Genes (34): MT2A MUC13 NNMT NUSAP1 OLFML3 PBLD PDGFRA PEMT PITX1 PLAC8 PLG PLGLB1 PODN PRC1 PTGDS PTTG1 RBP1 RDH16 RDH5 RNASE4 RND3 RRAGD SAA4 SERPINA11 SHBG SLC22A1 SLC27A5 SPINT2 SQLE SRPX STAB2 STEAP3 TDO2 THRSP

Column: mmc3.xlsx-GSE89377-Unnamed_5
Genes (533): A1CF A2M AADAT ABCA6 ABCA8 ACADL ACADS ACADSB ACSL1 ACSL4 ACSL5 ACSM3 ACSM5 ADAMTSL2 ADCY1 ADGRG6 ADGRG7 ADH1A ADH1B ADH1C ADH4 ADH6 ADM ADRA1B ADRB2 AFM AGL AGMO AGTR1 AGXT2 AKR1B10 AKR1B15 AKR1C3 AKR1C4 AKR1D1 AKR7A3 ALDH1L1 ALDH2 ALDH6A1 ALDH8A1 ALPL AMDHD1 AMY1A AMY1B ANGPTL3 ANGPTL6 ANKRD37 ANXA10 ANXA2 AOX1 APBB3 APCS APOA4 APOC4 APOF APOH AQP9 ARG1 ASPDH ASPM ATF3 ATF5 AURKA AURKB AXL AZGP1 BAIAP2L2 BBOX1 BCHE BHMT BMP8B BOLA2 BSG C11orf96 C1QTNF1 C1R C4B C4BPA C6 C7 C8A C8B C9 CA2 CACNA1H CAP2 CAT CCDC34 CCL16 CCL2 CCL23 CCL3 CCL3L1 CCL3L3 CCL4L1 CCN1 CCNA2 CCNB2 CCNE1 CCT3 CD163 CD24 CD302 CD34 CDC20 CDC45 CDCA5 CDCA7 CDH23 CDKN3 CEBPA CELSR3 CENPF CENPM CES1 CETP CFD CFHR1 CFHR3 CFHR4 CFI CFP CHD3 CHST4 CIDEB CKAP2L CLEC1B CLEC4G CLEC4M CLRN3 CLTRN CNDP1 COBLL1 COL15A1 COL1A1 COL1A2 COL4A1 COLEC10 COLEC11 COX7B2 COXFA4L3 CP CPB2 CPEB3 CPED1 CPS1 CRHBP CRISPLD2 CSF3R CSRNP1 CTH CTHRC1 CTSO CUX2 CXCL10 CXCL12 CXCL14 CXCL2 CYP1A2 CYP26A1 CYP2A6 CYP2A7 CYP2C18 CYP2C19 CYP2C8 CYP2C9 CYP2E1 CYP2J2 CYP39A1 CYP3A4 CYP3A43 CYP3A5 CYP4A11 CYP4F2 CYP8B1 DBH DCN DCXR DEFA1 DEFA1B DEFA3 DEPDC7 DEPP1 DHODH DMGDH DNAJC12 DNASE1L3 DNMT3L E2F2 ECM1 ECM2 EEF1A2 EFHD1 EGR1 EHHADH EPB41L4B EPHX2 ERICH5 ESR1 ETFDH EVC2 EXO1 EXOG EXPH5 EZH2 F11 F9 FABP5 FAM13A FAM151A FBP1 FCGR2A FCN2 FCN3 FEN1 FETUB FGA FGB FGG FGL1 FITM1 FMO3 FNIP2 FOLH1 FOS FOSB FOXD2 FOXN4 FOXO1 FOXQ1 FPR1 FTCD FXYD1 G6PC1 GABARAPL1 GADD45B GADD45G GAPDH GATM GBA3 GCAT GCDH GCGR GCH1 GFRA1 GHR GLS2 GLYAT GLYATL1 GNE GNMT GPAT3 GPC3 GPT2 GPX2 GREM2 GSN GSPT2 GSTT1 GSTZ1 GYS2 HACD4 HAMP HAO1 HAO2 HBA2 HEPACAM HGFAC HKDC1 HLA-A HLF HMGCL HMMR HOGA1 HP HPD HPGD HPR HPX HSD11B1 HSD17B13 HSD17B6 HSP90AB1 ID2 IFI27 IGF2BP3 IGFALS IGFBP1 IGFBP2 IGFBP3 IGSF3 IL13RA2 IL1RAP IL1RN IL33R INAVA INMT INS-IGF2 ITLN1 JHY JUN KBTBD11 KCNN2 KHK KIF20A KLF4 KLHL17 KLKB1 KMO KNTC1 LAPTM4B LCAT LDLR LECT2 LEPR LGALS4 LHPP LILRA5 LILRB5 LIPC LOXL4 LPA LRG1 LRRC1 LY6E LYVE1 MAN1C1 MARCO MASP2 MAT1A MBL2 MCL1 MCM2 MCM3 MCM4 MCM6 MCM7 MDK MELK MFAP4 MFSD2A MLLT11 MME MMP11 MMP9 MS4A6A MSMO1 MSRA MT1A MT1E MT1F MT1G MT1H MT1M MT1X MT2A MUC13 MYC NAMPT NAT2 NCAPG NCOR1 NDRG2 NEU4 NNMT NPC1L1 NQO1 NTF3 NUSAP1 OAT OIP5 OIT3 P4HA1 PADI4 PAFAH1B3 PALM2AKAP2 PAMR1 PANK1 PAQR4 PBLD PC PCK1 PCLAF PDGFRA PDK4 PEG10 PEG3 PEMT PHLDA1 PIM1 PIPOX PITX1 PLAC8 PLG PLGLB1 PLPP3 PLVAP PODXL PON1 PON3 PPARGC1A PPP1R15A PPP1R1A PRAMEF10 PRAMEF9 PRC1 PROZ PRSS3 PRSS8 PSAT1 PTGR2 PTGS2 PTH1R PTMA PTTG1 PVALB PZP RACGAP1 RAD51AP1 RANBP3L RBMS1 RCAN1 RCL1 RDH16 RDH5 RELN RETREG1 RFC4 RGN RHOB RNASE4 RND3 RNF125 RORA RPL15 RPL39L RPLP1 RPS4Y1 S100A10 S100A8 S100A9 S100P SAA1 SAA4 SC5D SCGB3A1 SCGN SCP2 SELENOP SEPTIN4 SERPINA11 SERPINE1 SEZ6L2 SF3B4 SHBG SHMT1 SKAP1 SLC10A1 SLC13A5 SLC17A2 SLC22A1 SLC22A10 SLC25A47 SLC27A5 SLC38A2 SLC38A4 SLC39A5 SLC51B SLC5A8 SLCO1B1 SLCO1B3 SLITRK3 SOCS2 SOCS3 SORD SORT1 SOWAHC SPC24 SPINK1 SPP1 SPP2 SRD5A1 SRD5A2 SRPX ST3GAL6 STAB2 STEAP3 STMN1 SULT1C2 TACSTD2 TAT TCIM TDO2 TENM1 TGM3 THBS1 THRSP THY1 TIMD4 TK1 TKFC TMEM106C TMEM107 TMEM45A TMEM45B TMEM47 TMEM70 TMIGD3 TMSB4X TOP2A TPR TRIP13 TRPM8 TTC36 TTK TUBA1C TYMS UBD UBE2C UBE2T UGT1A4 UGT2B10 UGT2B11 UHRF1 UPB1 VIPR1 VMO1 WNK4 ZFP36 ZG16 ZGPAT ZIC2 ZWINT

Column: mmc3.xlsx-GSE1898-Gene_Symbol
Genes (2047): A1BG A2M AAAS AADAT AARS2 AASS ABAT ABCA1 ABCA6 ABCA8 ABCB11 ABCC2 ABCC6 ABCG5 ABCG8 ABHD14A ABHD17C ABLIM3 ACAA1 ACAA2 ACACB ACAD11 ACADL ACADM ACADS ACADSB ACADVL ACAT1 ACAT2 ACMSD ACOT2 ACOT7 ACOX1 ACOX2 ACP2 ACSF3 ACSL1 ACSL5 ACSM1 ACSM3 ACSM5 ACSS2 ACTA2 ACTL6A ACTN4 ACY1 ACYP2 ADAM15 ADAM19 ADAM9 ADAMTS1 ADAMTS13 ADAMTS17 ADAR ADCY3 ADD1 ADGRG6 ADGRG7 ADH1B ADH4 ADH6 ADHFE1 ADI1 ADIPOR2 ADK ADRA1A ADRA1B ADRB2 AEBP1 AFP AGAP1 AGL AGO2 AGPAT2 AGR2 AGRN AGTR1 AGXT AGXT2 AHCTF1 AHNAK AHSA1 AHSG AIDA AIG1 AK3 AKAP6 AKR1B10 AKR1C1 AKR1C4 AKR1D1 AKT1S1 ALAS1 ALB ALDH1L1 ALDH2 ALDH4A1 ALDH6A1 ALDH8A1 ALDOA ALDOB ALDOC ALG6 ALMS1 ALPL AMBP AMDHD1 AMFR AMOTL1 ANAPC7 ANG ANGEL2 ANGPTL1 ANGPTL3 ANKIB1 ANKRD24 ANKRD50 ANKRD52 ANLN ANO1 ANO10 ANP32A ANXA10 ANXA11 ANXA3 AOPEP AOX1 AP2B1 AP3B2 APCS APEX1 APH1A APMAP APOA1 APOA4 APOA5 APOC2 APOC3 APOC4 APOF APOH APOM AQP3 AQP9 AR ARF1 ARFGEF3 ARG1 ARHGAP18 ARHGAP32 ARHGEF15 ARHGEF18 ARHGEF26 ARHGEF37 ARL17A ARL3 ARL4D ARLN ARMC1 ARMC6 ARPC1A ARPC1B ARPC2 ARPC5 ASAP1 ASB1 ASGR1 ASGR2 ASL ASNS ASPA ASPH ASPM ASPRV1 ASS1 ASXL1 ASXL2 ATAD2 ATAD2B ATF5 ATG16L1 ATOH1 ATOX1 ATP13A2 ATP5IF1 ATP5MC1 ATP5MC2 ATP6AP1 ATP6AP2 ATP6V1C1 ATP6V1H ATP9A ATPAF1 ATXN2L ATXN7L3 ATXN7L3B AURKA AUTS2 AZGP1 B3GNT5 B4GALT1 BAAT BAG2 BAG3 BAG6 BAIAP2L2 BAMBI BANF1 BASP1 BAX BBOX1 BCAM BCAT1 BCAT2 BCCIP BCHE BCL9 BCO2 BDH1 BHLHE40 BHMT BHMT2 BIRC3 BIRC5 BKGD BLNK BLVRA BNIP2 BOP1 BORCS8-MEF2B BPIFA2 BPIFB1 BPIFB4 BRD3 BRF1 BRI3 BSG BTD BUB3 C11orf68 C12orf75 C1QB C1QC C1R C1RL C1S C1orf198 C1orf35 C1orf54 C20orf204 C21orf91 C2orf68 C3 C4BPB C5 C6 C6orf89 C7 C8A C8B C8G C9 CA2 CACNG3 CACNG8 CAD CAMK2B CAMK2N1 CANT1 CAPN11 CAPRIN1 CAPZB CARM1 CASC3 CASP4 CASS4 CAT CAVIN1 CBFA2T3 CBLC CBR4 CBS CBX1 CBX3 CBX4 CBX5 CCDC124 CCDC198 CCDC28A CCDC71L CCDC97 CCL11 CCL16 CCL2 CCL25 CCL3 CCM2L CCN1 CCNA2 CCNB1 CCNB2 CCNE2 CCNL1 CCNO CCR2 CCR4 CCR8 CCR9 CCT3 CCT4 CCT5 CCT6A CCT7 CCT8 CD109 CD14 CD151 CD200 CD209 CD24 CD302 CD34 CD5L CD74 CD81 CDA CDC37L1 CDC6 CDC7 CDCA4 CDCA7 CDCA7L CDCA8 CDH16 CDH19 CDH23 CDHR1 CDHR2 CDHR5 CDK1 CDK19 CDK4 CDK5 CDKN1A CDKN2A CDKN2C CDKN3 CDO1 CDT1 CEACAM8 CEBPA CEBPD CELSR1 CEND1 CENPF CENPL CENPM CENPQ CEP55 CES1 CES2 CETN2 CETP CFB CFD CFH CFHR2 CFHR3 CFHR4 CFHR5 CFI CFL1 CFL2 CFP CHAF1A CHD1L CHD7 CHERP CHI3L1 CHIT1 CHML CHRNA4 CHRNB2 CHST3 CIAO2A CIB2 CIMIP5 CKAP4 CKB CKLF CKS2 CLDN15 CLDN18 CLDN7 CLEC1B CLEC2B CLEC4C CLGN CLIC1 CLIP2 CLIP4 CLMB CLN3 CLN8 CLPS CLRN1 CLTA CLTRN CLU CMBL CMTM6 CMTR2 CNDP1 CNFN CNGA1 CNIH3 CNIH4 CNOT11 CNOT3 COBLL1 COCH COG5 COL15A1 COL1A1 COL1A2 COL2A1 COL3A1 COL4A1 COL4A2 COL4A6 COL5A2 COL5A3 COL6A3 COLEC10 COLEC11 COP1 COPA COPRS COX10 COX19 COX6B1 COX6C COX8A COXFA4L2 CP CPA3 CPA5 CPB2 CPD CPE CPEB3 CPEB4 CPED1 CPN1 CPN2 CPNE6 CPQ CPS1 CRADD CREB3L2 CREB3L3 CRHBP CROCC CRP CRYAA CRYL1 CRYM CS CSE1L CSMD3 CSNK1E CSNK1G1 CSNK2A1 CSNK2B CSRNP1 CSTB CSTF2 CTBP1 CTBS CTDSPL CTH CTHRC1 CTNND2 CTSA CTSC CTSE CTSL CTSO CUL4B CUTA CUX2 CXCL10 CXCL11 CXCL12 CXCL14 CXCL2 CXCL9 CXCR4 CYB5A CYBA CYC1 CYP17A1 CYP1A1 CYP1A2 CYP21A2 CYP26A1 CYP2B6 CYP2C9 CYP2D6 CYP2E1 CYP2J2 CYP39A1 CYP3A4 CYP3A43 CYP3A5 CYP3A7 CYP4A11 CYP4F11 CYP4F12 CYP4F2 CYP4F3 CYP4V2 CYP8B1 CYRIB CYTH3 CZIB DAB2 DAG1 DAO DAP DAP3 DARS2 DBH DBP DBT DCAF13 DCAF7 DCN DCP2 DCTPP1 DCXR DDAH1 DDHD2 DDR1 DDX17 DDX39A DDX3Y DDX49 DECR1 DECR2 DEPDC1 DEPDC7 DEPP1 DERL2 DESI2 DGAT2 DHODH DIAPH3 DIO1 DIRAS3 DKK1 DKK3 DLAT DLC1 DLG5 DLGAP3 DLGAP5 DLK1 DMGDH DNAI2 DNAJA3 DNAJB1 DNAJC10 DNAJC12 DNASE1L3 DPEP1 DPM2 DPP4 DPYD DPYS DRC3 DSCC1 DSG1 DSG2 DSN1 DTL DTNA DTX4 DTYMK DUSP1 DUSP12 DUSP6 DUT DVL3 DYNLL1 DYNLT2 DYRK2 EBPL ECE2 ECHDC2 ECHDC3 ECHS1 ECM1 ECT2 EDEM1 EFHD1 EFTUD2 EGR1 EHD3 EHHADH EHMT2 EIF1AY EIF2D EIF3E EIF3H EIF4A2 EIF4EBP1 EIF5 EIF5A ELAVL1 ELL2 ELOVL1 ELOVL7 EMILIN2 EMP1 ENAH ENG ENO1 ENO3 ENPEP ENPP1 ENPP2 ENPP6 ENTPD5 ENTPD6 ENTREP2 ENTREP3 EPB41L5 EPHA2 EPHX2 EPRS1 ERBB3 ERBB4 ERF ERGIC1 ERMP1 ERO1A ERRFI1 ESR1 ESRP2 ETFDH ETFRF1 ETS2 ETV1 ETV4 EVA1A EXO1 F11 F12 F13A1 F13B F2 F7 F9 FABP1 FABP5 FADS2 FAH FAM110C FAM13A FAM149A FAM151A FAM187A FAM193A FAM20B FAM219A FANCC FAT1 FAXDC2 FBL FBLIM1 FBP1 FBXL3 FBXO31 FBXO8 FCGR3B FCN1 FCN3 FDPS FDX1 FEN1 FERMT1 FERMT2 FETUB FEV FGA FGB FGD4 FGF19 FGG FHL1 FHOD1 FKBP10 FLCN FLNA FLT3LG FLT4 FLYWCH1 FMO3 FMO4 FNDC3A FNDC4 FNIP2 FOLR2 FOS FOSB FOXC1 FOXC2 FOXM1 FOXO1 FOXP4 FRMD4B FTCD FTO FUT1 FXYD1 G0S2 G6PD GABARAPL1 GAD2 GADD45B GADD45G GAL3ST1 GAL3ST2 GAL3ST3 GALNT2 GAMT GASK1A GATA4 GATD3 GATM GBA1 GBA3 GBP1 GBP2 GBP4 GC GCDH GCGR GCH1 GCHFR GCK GCM1 GCN1 GCSH GDI1 GFAP GFRA1 GGPS1 GGT1 GHR GHRH GINS1 GJD2 GK GLA GLMP GLRA3 GLRX GLS2 GLT1D1 GLUD1 GLYAT GLYATL1 GMNN GNAO1 GNE GNMT GNPAT GOLGA2 GOLM1 GOLPH3L GPAA1 GPAM GPAT3 GPC3 GPD1 GPD2 GPHN GPLD1 GPM6A GPNMB GPR157 GPR160 GPR31 GPS1 GPSM1 GPSM2 GPT GPX2 GRAMD1C GRAMD4 GRB14 GREM2 GRHPR GRIK1 GRIN3A GRTP1 GSN GSTA2 GSTA4 GSTM1 GSTM4 GSTO1 GTF2H4 GTPBP1 GTSE1 GYS2 GZMB H1-2 H2AC11 H2AC6 H2AX H2BC14 H3-3A H3C10 H3C11 H4C1 H4C14 H6PD HAAO HABP2 HADH HAGH HAL HAMP HAND1 HAO1 HAO2 HAPSTR1 HAUS4 HBA1 HBB HCFC1 HCFC1R1 HCLS1 HDAC1 HDAC11 HDAC2 HDGF HELLS HEY1 HGD HGFAC HIGD1A HIPK4 HJURP HK3 HKDC1 HLA-A HLA-DMA HLA-DPB1 HLA-DQA2 HLA-DQB1 HLF HLTF HMCES HMGA1 HMGCL HMGCS1 HMGCS2 HMGN1 HMGN4 HMGN5 HMMR HMOX1 HNRNPA1 HNRNPF HNRNPU HNRNPUL1 HOGA1 HOMER2 HOOK1 HOXA10 HOXA13 HPD HPGD HPGDS HPR HPX HRG HRH3 HS3ST3B1 HSD11B1 HSD17B10 HSD17B11 HSD17B2 HSD17B3 HSD17B6 HSF1 HSPA1B HSPA2 HSPA8 HSPA9 HSPB1 HSPB8 HTATSF1 HTR2C HTR3A HVCN1 HYAL1 ICAM1 ID1 IFI27L2 IFITM1 IFT140 IFT25 IGF1 IGF2 IGF2BP3 IGFBP2 IGFBP3 IGFBP4 IGSF3 IGSF8 IKBKG IL12RB1 IL1R1 IL1RAP IL1RN IL24 IL3 IL33R IL4R IL6ST ILF3 INAVA INHBC INKA2 INMT INPPL1 INSIG1 INSR INTS10 INTS3 INTS8 IQGAP2 IQSEC2 IRF3 ITGA2 ITGA6 ITGAV ITGBL1 ITIH1 ITIH2 ITIH3 ITIH4 ITM2C ITPKC ITSN1 IVD JPT1 JUNB KAT5 KATNIP KBTBD11 KCNC4 KCNE4 KCNG2 KCNJ16 KCNN2 KCNN3 KCTD4 KDELR1 KDM5B KDM8 KDSR KHDC4 KHK KHSRP KIAA0040 KIF15 KIF17 KIF22 KIF2A KIF2B KIF2C KIF5B KIFC3 KIR3DL3 KIRREL2 KIRREL3 KITLG KLF6 KLF9 KLHDC3 KLHL12 KLHL2 KLHL36 KLKB1 KMO KNG1 KNTC1 KPNA2 KRT23 KYNU LAMA4 LAMA5 LAMB1 LAMC1 LAP3 LAPTM4B LARP1 LARP1B LARS1 LASP1 LBP LBR LCAT LDB2 LDHA LDHAL6A LDHC LDLR LEAP2 LECT2 LEF1 LEPR LGALS1 LGALS3BP LGALS4 LGALS9 LHPP LIG1 LILRA2 LILRB2 LILRB3 LILRB5 LIMK1 LIPC LMAN1 LMCD1 LMNA LNPK LNX2 LONP2 LOX LOXL1 LPA LPCAT1 LPIN2 LRAT LRFN5 LRG1 LRP11 LRP12 LRPAP1 LRRC1 LRRC37B LRRC40 LRRC8D LSAMP LSM4 LSM8 LSP1 LST1 LTB LTBP2 LUC7L3 LUM LUZP1 LY6E LYZ MACROH2A1 MAD2L1 MADD MAF1 MAFF MAGEA1 MAGEA12 MAGED1 MAGED2 MAL2 MAN1A1 MAOA MAP2 MAP2K3 MAP4K2 MAPK13 MAPRE1 MAPRE3 MARCKS MARCKSL1 MARCO MASP1 MASP2 MATR3 MBL2 MBTD1 MCC MCCC2 MCEE MCL1 MCM2 MCM3 MCM4 MCM5 MCM6 MCM7 MCM8 MCRS1 MCTP2 MCUR1 MDC1 MDK MED15 MED25 MELK MEN1 MFAP3L MFGE8 MFSD2A MGAT5 MGLL MGP MICAL2 MICOS10 MITF MKLN1 MLLT3 MLXIPL MMP11 MMP3 MMP7 MMP9 MMRN2 MMUT MOGAT2 MORN1 MPC1 MPEG1 MPP1 MPV17 MPZL1 MPZL2 MRAP2 MRC1 MRGPRX2 MRM1 MROH1 MRPL10 MRPL24 MRPS21 MS4A6E MS4A7 MSH2 MSH6 MSL2 MSMO1 MSRA MSRB1 MST1 MT1E MT1G MT4 MTCH1 MTERF3 MTHFD1 MTHFD1L MTHFR MTHFS MTMR1 MTTP MTX1 MVB12B MVD MVK MX2 MYBPC3 MYC MYF5 MYH2 MYL10 MYO1B MYOZ3 MYRIP MZT1 N4BP2L1 NAA20 NAAA NADK2 NADSYN1 NAMPT NAP1L1 NARS1 NAT2 NAV3 NCAN NCAPG NCCRP1 NCKAP1 NCOA7 NCOR1 NCR2 NCSTN NDFIP2 NDRG1 NDRG2 NDRG3 NDUFB1 NDUFB9 NDUFS6 NDUFV2 NECTIN2 NEDD4L NEK2 NELFE NENF NF1 NFE2L3 NFIL3 NFKBIA NFKBIZ NGEF NHERF2 NIPAL1 NIPAL2 NIT2 NKX3-1 NMB NMRAL1 NNMT NOAZFP NOL7 NOMO1 NOP56 NOTCH3 NPC1L1 NPPA NQO1 NR0B2 NR1H3 NR1H4 NR1I2 NRBF2 NRBP1 NRCAM NREP NRIP1 NRSN2 NRXN3 NSF NT5C NT5DC2 NTF3 NTF4 NTN4 NTN5 NTNG2 NTS NUDT12 NUF2 NUP133 NUP205 NUP62 NUPR1 NUSAP1 OGDHL OIP5 ONECUT2 OPN3 OR8B8 ORM2 OTC OXT P3H4 PA2G4 PABIR2 PABPC1 PABPC3 PABPN1 PAG1 PAGE5 PAH PALM2AKAP2 PAMR1 PANK1 PAPLN PAPSS1 PAPSS2 PAQR8 PARP10 PARPBP PASK PBK PBLD PC PCCA PCDHB2 PCK1 PCK2 PCLAF PCNA PCSK6 PDAP1 PDCD6 PDE1B PDE3A PDE6A PDE6B PDGFRB PDIA5 PDK4 PDLIM5 PDZK1IP1 PEA15 PECR PEG10 PELP1 PEMT PEX3 PGAP4 PGC PGLYRP2 PGM1 PGM5 PGRMC1 PHC2 PHF20 PHF20L1 PHLDA1 PHYH PICALM PID1 PIEZO2 PIGC PIGR PIGS PIGT PIGU PIM1 PINK1 PIP5K1A PIPOX PKM PKMYT1 PKN1 PLA2G2A PLAAT3 PLAAT4 PLAC8 PLD1 PLEC PLEKHN1 PLG PLGLB2 PLIN1 PLIN2 PLK1 PLOD1 PLOD3 PLP2 PLPBP PLPP2 PLPP3 PLPP7 PLRG1 PLSCR1 PLSCR4 PLVAP PLXDC2 PLXNC1 PLXND1 PMF1 PNMA1 PNMA3 PNP PNPLA3 PNRC1 PODNL1 PODXL POGZ POLR1E POLR2K POLR3D POM121L2 PON1 PON3 POR POSTN POU6F1 PPARGC1A PPDPF PPIC PPIH PPIL2 PPM1L PPP1CC PPP1R11 PPP1R13L PPP1R16A PPP1R1A PPP1R3B PPP1R3C PPP1R3F PPP2R2B PPP2R5D PPP3CC PRC1 PRDX4 PREPL PRG4 PRIM1 PRKAB2 PRKAR2B PRKCA PRKD2 PRKDC PRMT2 PRODH2 PROS1 PROSER1 PRPF19 PRRC2B PRRC2C PRRT1 PRSS22 PRTN3 PSD4 PSMC3IP PSMC4 PSMD10 PSMD2 PSMD4 PSME3 PSPH PTDSS1 PTGDS PTGES3 PTGS2 PTK7 PTP4A1 PTPN2 PTPN3 PTPRB PTPRCAP PUF60 PURB PUS10 PXMP2 PYCR1 PYCR2 PYGB PYGO1 PYGO2 PZP QSER1 R3HDM1 RAB10 RAB11FIP1 RAB14 RAB20 RAB27A RAB33B RAB35 RAB3B RAC1 RACGAP1 RALA RALBP1 RALGDS RALY RAMP3 RAPGEF3 RARRES2 RASA2 RASD1 RASEF RASGEF1B RASGRF1 RASSF4 RBBP4 RBCK1 RBM34 RBP5 RBPMS RCAN1 RCC1 RCC2 RCL1 RCN2 RCOR3 RDH13 RDH16 RDH5 RDH8 REEP6 RELB REN REPIN1 RETREG1 RFX5 RGN RGS9 RHNO1 RHOA RHOB RIPK4 RIT1 RNASE1 RNASE4 RNASEH2A RND1 RNF145 RNF187 RNF20 RNF220 RNF44 ROBO1 ROBO4 ROCK1 RPA1 RPA3 RPL14 RPL18 RPL32 RPL36A RPL39L RPL8 RPL9 RPLP2 RPN2 RPP21 RPRD1A RPRD1B RPS19 RPS3A RPS6KA3 RRAD RRAGD RRH RRM1 RRM2 RSPO3 RTBDN RTN3 RTP3 RTP4 RUNX1 RUSC1 RWDD2A RYR2 S100A10 S100A8 S100P S100PBP SAA4 SAC3D1 SACK1D SAE1 SALL1 SALL2 SAMD1 SAR1B SARAF SARDH SAT1 SAT2 SATB2 SC5D SCAMP3 SCD SCGB1A1 SCNN1A SCP2 SCRIB SCRN1 SDC4 SDHB SDHD SDS SEC24B SEC24D SEL1L3 SELE SELENOK SELENOM SELENON SELENOP SEMA4B SEPTIN6 SEPTIN8 SERINC1 SERINC5 SERPINA10 SERPINA3 SERPINA6 SERPINA7 SERPINB2 SERPINB8 SERPINC1 SERPINE1 SERPINF2 SERPING1 SERPINH1 SERPINI1 SERTAD1 SERTAD3 SESTD1 SEZ6L2 SF3B4 SFN SFTPC SGCE SHARPIN SHB SHBG SHC1 SHC2 SHD SHFL SHISA6 SHMT1 SIAH2 SIGIRR SIPA1L3 SKA1 SKAP1 SKAP2 SLC10A3 SLC10A4 SLC12A2 SLC12A7 SLC14A1 SLC16A2 SLC16A3 SLC17A2 SLC17A3 SLC17A7 SLC1A1 SLC22A1 SLC22A14 SLC22A15 SLC22A7 SLC22A8 SLC23A2 SLC25A12 SLC25A15 SLC25A18 SLC25A21 SLC25A39 SLC26A6 SLC27A2 SLC27A5 SLC2A10 SLC2A2 SLC2A5 SLC31A1 SLC34A1 SLC35B2 SLC35C1 SLC35D1 SLC36A1 SLC38A1 SLC38A10 SLC38A2 SLC38A3 SLC38A4 SLC39A1 SLC39A10 SLC39A14 SLC39A6 SLC39A7 SLC41A2 SLC45A3 SLC46A3 SLC4A2 SLC4A4 SLC50A1 SLC5A9 SLC6A13 SLC6A8 SLC7A2 SLC9B2 SLCO1A2 SLCO1B3 SLITRK3 SLITRK6 SLPI SMAD2 SMAD6 SMARCA4 SMARCC1 SMC2 SMC3 SMC4 SMG5 SMIM14 SMIM19 SMIM24 SMPDL3A SMS SMYD2 SNAI2 SNCG SNRNP200 SNRNP40 SNRPA SNRPA1 SNRPB SNRPE SNRPF SNX15 SOCS1 SOCS2 SOCS3 SOD1 SOD2 SORL1 SORT1 SOWAHC SOX12 SOX13 SOX4 SOX9 SP3 SPARC SPARCL1 SPATS2 SPATS2L SPC25 SPCS1 SPCS3 SPEF2 SPHK1 SPINK1 SPP1 SPP2 SPTAN1 SPTBN1 SRD5A1 SRD5A2 SREBF1 SRGN SRPK2 SRPX SRSF5 SRSF6 SRXN1 SS18 SSBP1 SSR2 ST6GAL1 ST6GALNAC2 STAB2 STAG3 STARD10 STARD4 STAT1 STAT3 STAT4 STEAP1 STEAP3 STEAP4 STK39 STMN1 STOM STX10 STXBP3 SUB1 SUCLG2 SUCO SULF1 SULT1B1 SULT2A1 SUMF2 SUMO2 SUN1 SUPT16H SUPT20H SUZ12 SVIL SYNGR1 SYNPO2L SYT11 SYT7 TACC1 TACC3 TAF2 TARBP1 TAS2R13 TAT TATDN1 TAX1BP3 TBC1D2B TBCE TBL1XR1 TBP TBX4 TCEAL9 TCF19 TCP10L TDO2 TEDC2 TENM1 TENT5A TESC TESMIN TET2 TF TFF3 TFPI2 TFR2 TGFBR3 TGM2 THAP8 THBS1 THBS2 THBS4 THEM6 THRSP THSD7A THY1 TIA1 TIGD5 TIMD4 TJP2 TK1 TKT TLCD3A TLCD4 TM4SF1 TMED3 TMEM101 TMEM123 TMEM147 TMEM14A TMEM161A TMEM184B TMEM209 TMEM258 TMEM40 TMEM45A TMEM59 TMEM68 TMEM71 TMEM9 TMEM98 TMPRSS2 TMPRSS6 TMSB10 TNFRSF10D TNFRSF13C TNFRSF19 TNFRSF1A TNFRSF25 TNFSF4 TNNI2 TOB1 TOMM20 TOP2A TOPBP1 TOR1A TOR3A TP53BP2 TP53I3 TP53INP1 TPCN2 TPD52L1 TPI1 TPM2 TPM4 TPMT TPST1 TPT1 TPX2 TRAF2 TRAIP TREM2 TRIB1 TRIM15 TRIM16 TRIM17 TRIM24 TRIM28 TRIM43 TRIM47 TRIM55 TRIM7 TRIOBP TRIP6 TRMT5 TSC22D1 TSEN2 TSKU TSLP TSPAN3 TSPAN8 TST TTC13 TTC31 TTK TTLL3 TTPA TTPAL TTR TUBA1B TUBB TUBE1 TUBG1 TXK TXN TXNIP TXNRD1 TYMS TYRO3 UBAP2L UBD UBE2A UBE2C UBE2M UBE2T UBE2Z UBL4A UBQLN4 UBR5 UGP2 UGT1A1 UGT1A6 UGT2B10 UGT2B15 UGT2B4 UGT2B7 UGT3A1 UHRF1 UNC13A UNC5B UNC5C UNG UNKL UPB1 UPRT UQCRB UQCRH UQCRQ UROC1 USO1 USP38 USP49 USP9Y UXS1 VAMP5 VAT1 VCAN VDAC1 VGLL4 VIM VIPR1 VIRMA VKORC1 VNN1 VPREB1 VPS13C VPS28 VPS35 VPS45 VPS72 VSTM4 VTN VWF WAC WASF2 WASHC5 WDCP WDR24 WDR36 WDR90 WDTC1 WFDC3 WHRN WNK1 WNT11 WNT7A WWC1 XBP1 XDH XPO1 XPOT XPR1 XRCC5 XRCC6 YJU2 YTHDC1 YWHAB YWHAH YWHAZ ZAP70 ZBED1 ZBED3 ZBTB18 ZBTB20 ZBTB21 ZBTB22 ZC2HC1A ZC3H3 ZCCHC17 ZCCHC2 ZCCHC3 ZDHHC11 ZFC3H1 ZFP36 ZFP62 ZKSCAN1 ZMIZ2 ZNF10 ZNF138 ZNF189 ZNF221 ZNF253 ZNF331 ZNF343 ZNF410 ZNF420 ZNF429 ZNF467 ZNF528 ZNF532 ZNF544 ZNF549 ZNF556 ZNF571 ZNF580 ZNF599 ZNF606 ZNF608 ZNF681 ZNF701 ZNF704 ZNF706 ZNF714 ZNF768 ZNF821 ZNF83 ZNF845 ZNFX1 ZP3 ZWILCH

Column: mmc3.xlsx-GSE39791-Gene_Symbol
Genes (420): A2M AADAT ABAT ABCA8 ACAA1 ACACB ACAD11 ACADS ACSL1 ACSL4 ACSM3 ACSM5 ACTB ADAMTSL2 ADGRG7 ADH1A ADH1B ADH1C ADH4 ADI1 ADIRF AFM AGL AGXT AGXT2 AHSG AKR1B10 AKR1B15 AKR1C3 AKR1C4 AKR1D1 AKR7A3 ALDH1B1 ALDH1L1 ALDH2 ALDH4A1 ALDH5A1 ALDH6A1 ALDH8A1 ALDOB ALPL AMBP AMDHD1 ANG ANGPTL4 ANXA10 ANXA2 AOX1 APCS APOA5 APOC3 APOC4 APOF AQP12A AQP9 ARG1 ARPC3 ASGR2 ASPDH ASPG ASPM ASS1 ATF5 AVPI1 AZGP1 BBOX1 BCHE BGN BHMT BLVRB BSG C1QTNF1 C1RL C6 C7 C8A C8B C9 CA2 CA5A CAMK2B CAP2 CAT CBS CCL16 CCL20 CCT3 CD14 CD24 CD34 CDC20 CDHR2 CES1 CETP CFHR3 CFI CHST4 CIDEB CLDN15 CLEC1B CLEC4G CLOCK CLRN3 CLYBL COL1A1 COL1A2 COL4A1 COLEC11 CPEB3 CPED1 CPS1 CSRNP1 CSTB CTH CTHRC1 CTNNA1 CXCL12 CXCL2 CYFIP2 CYP1A2 CYP26A1 CYP2A6 CYP2A7 CYP2C8 CYP2C9 CYP2E1 CYP2J2 CYP39A1 CYP3A4 CYP4A11 CYP4F12 CYP4F2 CYP4V2 CYP8B1 DBH DBT DCN DCXR DHRS1 DLK1 DNAJC12 DNASE1L3 DNMT1 DPYS DUSP6 DYNLL1 ECHS1 ECM1 EGR1 ELOVL6 ENO3 ENTREP3 EPHX2 EVC2 F11 F12 F7 F9 FADS1 FAH FAHD2A FAM13A FBP1 FCN2 FCN3 FETUB FGA FGB FGG FMO3 FOS FOSB FTCD FXYD1 G6PC1 GABARAPL1 GADD45B GADD45G GBA3 GCDH GCGR GHR GLMP GLS2 GLYAT GLYATL1 GMNN GNE GPC3 GPER1 GPT GPT2 GRHPR GSTA1 GSTA2 GSTA5 GSTM1 GSTM2 GSTZ1 H2AZ1 H3-3A HAMP HAO1 HAO2 HBA1 HBA2 HBB HEPACAM HGD HGFAC HMGCL HMGN1 HOGA1 HP HPD HPR HPX HRG HSD11B1 HSD17B13 HSD17B2 HSP90AA1 HSP90AB1 HYAL1 IDNK IGF1 IGFALS IGFBP3 IGLL1 ILF2 INMT ITIH1 KBTBD11 KLKB1 KMO LAMC1 LAPTM4B LCAT LCN2 LEAP2 LECT2 LEPR LIME1 LIPC LONP2 LY6E LYZ MASP1 MAT1A MBL2 MCM3 MCM6 MDK MFAP4 MGMT MPC2 MST1 MT1A MT1E MT1F MT1G MT1H MT1M MT1X MT2A MTTP NAT2 NDRG2 NEK2 NNMT NNT NPC1L1 NPW NQO1 NTHL1 NUSAP1 OGDHL ORM2 OTC PABPC1 PAH PAMR1 PANK1 PCK1 PDK4 PEG10 PEMT PEX11G PGLYRP2 PHGDH PHYH PLAAT3 PLG PLGLB1 PMPCA PNPLA7 PON1 PON3 PPARGC1A PPIAL4A PRC1 PROC PRODH2 PROZ PRSS8 PSAT1 PSMD4 PTH1R PTTG1 PZP QDPR RAB17 RAB33B RAB5IF RAD51 RBP4 RBP5 RCAN1 RCL1 RDH16 RDH5 REEP6 RETREG1 RFX5 RHEB RIDA RNASE4 RPL15 RPL17 RPL30 RPLP0 RPS12 RPS27 RPS5 S100A10 S100P SAA1 SAA2 SAA4 SC5D SDS SELENOP SERPINA11 SERPINA4 SERPINA5 SERPINA7 SERPINF2 SERPING1 SF3B4 SHBG SHMT1 SKAP1 SLC10A1 SLC13A5 SLC17A2 SLC19A3 SLC22A1 SLC22A10 SLC25A18 SLC25A47 SLC27A5 SLC2A2 SLC38A2 SLC38A4 SLC39A5 SLC6A12 SLC7A2 SLCO1B3 SMIM24 SOCS2 SORD SPINK1 SPP1 SPP2 SQLE SRD5A2 SRP14 SSR2 ST3GAL6 STEAP3 STOM SULT1A1 SULT2A1 SYT7 TAGLN2 TAT TDO2 THRSP THY1 TKFC TM6SF2 TMEM47 TMT1A TMT1B TOMM20 TOP2A TPR TRPM8 TSKU TTC36 TTR TUBA1A TUBA1B TUBA1C TXNRD1 UBD UBE2C UGP2 UGT2B10 UGT2B11 UGT2B17 UGT2B28 UPB1 UQCRH VIPR1 WDR72 YWHAZ ZG16 ZGPAT ZNF860
